Source: Rummagene, which extracts columns of genes from supplementary tables. Genes are given as human symbols even where the study used another organism, and not in the table's order.

Genes (101): ACTA2, AREG, ASXL1, BMP2, BRD3, BRD4, CALD1, CCL2, CCL7, CD82, CDH11, CEBPB, CNR1, CREM, CSF1, CSF2, CSF3, CTSB, CTTN, CXCL1, CXCL8, CXCR4, DCN, DHRS3, DKK1, DNMT3B, DUSP1, EGFR, ESRRA, EZH2, F3, FKBP4, FOXO1, FOXO3, GJA1, GPX3, GRIA1, HAND2, HELLS, HOXA10, HSD11B1, ICAM1, IGFBP1, IGFBP5, IL11, IL11RA, IL13RA2, IL15, IL1R1, IL1R2, IL33, IL6, INHA, ITGAV, KCNK3, LASP1, LEFTY2, MME, MMP1, MMP2, MMP3, MMP9, MYL2, NR3C2, NR4A1, OIP5, P4HB, PCDH7, PCSK5, PDE4A, PGRMC1, PHB2, PLAT, PLAU, PLD1, PRL, RASD1, SERPINE1, SGK1, SLC2A1, SLC7A8, SOD2, SPARCL1, SPP1, SRC, SSTR2, STAT3, STAT5B, TAGLN, TGM2, TIMP3, TLR2, TP53, TPM4, TWIST1, UHRF1, VEGFA, WNT4, WNT5A, WT1, ZBTB16
Column: Table8.xlsx-Foglio1-Hormones_Growth_Factors_Receptors
Caption: Click here for additional data file

Genes (15): CREM, FN1, GADD45A, GJA1, HSPB1, NR3C1, NR3C2, PRKAR1A, SERPINE1, SLC2A1, SRC, SST, SSTR2, TAGLN2, TPM4
Column: Table8.xlsx-Foglio1-HUGO_SYMBOL
Caption: Click here for additional data file

Genes (486): ABCA4, ABCA7, ABCA8, ACBD3, ACSL3, ADAM10, ADAMTS9, ADPGK, AGPAT1, AGPAT5, AJUBA, ALG2, ALG3, ALKBH5, AMFR, ANGEL1, ANKLE2, ANP32A, AP1B1, AP1S2, APBA1, APC, ARFIP2, ARHGAP21, ARL1, ARSG, ARV1, ASAH1, ASIC1, ATG9A, ATL3, ATP10A, ATP10D, ATP11A, ATP2A1, ATP6AP2, ATP7B, ATP8A1, ATP8B1, ATP8B4, AZIN2, B4GALT1, B4GALT2, B4GALT3, B4GALT7, B4GAT1, BACE2, BCL6, BDKRB2, BET1L, BICD1, BOK, BSCL2, C18orf32, C6orf89, CALU, CAMSAP2, CAPN2, CAST, CAV1, CBL, CCDC170, CCDC88A, CD14, CD44, CDC50A, CDK5RAP2, CEMIP, CEP57, CEP85, CHID1, CHST2, CKAP4, CLCN5, CLINT1, CLN5, CLN6, CLN8, CLSPN, CNST, COG4, COG6, COG7, COL1A2, COPA, COPB2, COPG2, COPZ1, COPZ2, CPE, CREB3L2, CRTAP, CTSL, CTTN, CUL7, CUX1, CYP2S1, DCLRE1C, DCSTAMP, DDRGK1, DDX54, DERL1, DHCR24, DHCR7, DNAJB14, DNAJB9, DNASE1L1, DPM3, DPP7, DRAM2, DUSP10, DYNC2H1, EDEM1, EDEM2, EHD4, EIPR1, ELOVL1, ELOVL3, ELOVL4, ELOVL5, EMC1, EMC3, EMC7, ENTPD4, EPHB1, ERAP2, ERGIC2, ERLEC1, ERLIN1, ERN1, ERO1A, ERP44, ESCO2, ESYT1, EXT1, EXT2, EXTL3, FAF1, FAM114A1, FAM20A, FAM20C, FAM3C, FAM8A1, FASN, FDFT1, FGFR4, FKBP10, FMNL3, FNDC3A, FOXRED2, FUT4, G2E3, GABARAPL2, GALNT2, GANAB, GBF1, GBP1, GLB1, GLG1, GLIPR2, GLUD1, GLYATL2, GLYCTK, GNAI3, GOLGA2, GOLGA3, GOLGA5, GOLGB1, GOLT1B, GOSR2, GPC2, GPER1, GPR107, GPR108, GPR37, GSTM2, H6PD, HABP4, HACD2, HACD3, HACD4, HACE1, HIP1, HLA-F, HM13, HMGCR, HMOX1, HRAS, HSD11B1, HSD17B12, HSPB6, HTT, IER3IP1, IFT20, IGFBP1, INPP5E, INSIG1, INSIG2, ITGA8, ITM2B, ITM2C, ITPR3, KDELR1, KDELR2, KDELR3, KIAA0319L, KPNB1, KRTCAP2, KSR1, KTN1, LACC1, LAPTM4A, LARGE1, LBR, LDLR, LEPROT, LITAF, LMAN1, LMAN2, LMAN2L, LMBR1L, LMBRD1, LPCAT1, LPCAT2, LPCAT3, LRPAP1, LSG1, LTBR, LYSMD3, MAMDC2, MAN1A1, MAN1B1, MAN2A1, MAP2K1, MAP3K5, MDGA1, MESD, MGAT1, MIA3, MICALL1, MME, MOGS, MPHOSPH9, MPLKIP, MPPE1, MR1, MSH6, MYDGF, MYO18A, MYO5A, NBAS, NBEAL2, NCK2, NCSTN, NEDD4, NEO1, NMT2, NOMO2, NPC1, NRAS, NSDHL, NT5C3A, NUS1, ORMDL1, ORMDL3, OS9, OSBP, OSBPL3, OSBPL6, OSTC, P3H1, P3H4, P4HA1, P4HA2, PANX1, PARP10, PCGF5, PCSK5, PCSK9, PDCL3, PDXDC1, PEMT, PEX3, PGAP3, PGRMC2, PIDD1, PIEZO1, PIGG, PIGP, PIGS, PIGT, PIGV, PKMYT1, PLAGL1, PLD3, PLEKHA3, PMEPA1, PNPLA6, POFUT2, POLQ, POMGNT1, PPIB, PPP1R15A, PPT1, PRDM2, PRKCD, PRKD1, PTCH1, PTGS1, PTGS2, PUM3, PWP1, QPCTL, RAB18, RAB27B, RAB30, RAB31, RAB32, RAB7B, RAC1, RAF1, RAP1GDS1, RASGRF2, RASSF2, RCN1, RCN2, RCN3, RDH11, RER1, RGP1, RGS20, RHBDD2, RIPOR1, RNF103, RNF13, RNF144A, RNF19B, RNF5, RPGR, RPN1, RPN2, RTN4, RUBCN, SARAF, SCAMP1, SCAMP2, SCAP, SCARA3, SCD, SCD5, SDF2, SDF4, SEC16A, SEC23A, SEC23IP, SEC24A, SELENOF, SEMA4F, SEMA6D, SERPINH1, SET, SGPL1, SIL1, SIPA1L3, SLC26A11, SLC27A4, SLC30A1, SLC30A5, SLC30A6, SLC30A7, SLC35A2, SLC35B2, SLC35E1, SLC35H1, SLC36A1, SLC37A2, SLC37A3, SLC38A10, SLC39A7, SLC50A1, SMIM14, SMO, SORT1, SPAST, SPCS1, SPRY1, SPTLC1, SPTSSA, SRGN, SRI, SSR1, SSR4, ST3GAL1, ST6GAL1, STBD1, STIM1, STMN3, STT3A, STT3B, STX16, STX5, SULF1, SULF2, SUMF2, SYNE1, SYNE2, SYVN1, TAP2, TBC1D20, TBL2, TBXAS1, TECR, TGFBI, TGM2, TGOLN2, THY1, TLR4, TM7SF2, TM9SF4, TMCC2, TMCO1, TMED1, TMED10, TMED2, TMED3, TMED5, TMED7, TMED9, TMEM129, TMEM147, TMEM165, TMEM167A, TMEM167B, TMEM214, TMEM258, TMEM33, TMEM35A, TMEM39A, TMEM41B, TMEM50B, TMEM59, TMEM67, TMEM87A, TMEM97, TMF1, TMTC3, TMTC4, TMX1, TMX3, TNFRSF1A, TOR1AIP2, TOR1B, TPD52, TPST1, TPST2, TRAF2, TRAM1, TRIM23, TXNDC12, TXNDC16, UBAC2, UFL1, UNC13B, USO1, USP25, UVRAG, VKORC1, VRK1, VRK2, WDR44, WDR77, WDR81, WIPI1, YIF1A, YIF1B, YIPF3, YIPF4, YIPF5, YIPF6, ZDHHC13, ZDHHC2, ZDHHC6, ZDHHC9, ZFYVE27, ZMYND8, ZW10
Column: Table9.XLSX-clusters-Unnamed_0
Caption: Click here for additional data file

Genes (11): CREB3L1, CREB3L2, ERP44, GAPDH, GOLGA2, GOLGB1, LMAN1, PRL, SEC24A, SEC24D, TGOLN2
Column: fcell-10-986997.nxml--Gene
Caption: for KDELR3. Other primers were purchased from Metabion (Planegg, Germany) and are listed in **Table 1**  Primer listGAPDHCREB3L1CREB3L2ERP44LMAN1GOLGA2GOLGB1TGOLN2SEC24ASEC24DPRL

Paper: PMC9608648
